Paper: PMC11292909
Gene lists read by software from the paper's tables and supplementary files (Rummagene). Names were converted to human gene symbols, whatever the organism studied; row order is not kept.

Column: awae188.nxml-Table_2-Gene
Genes (8): CHCHD2, GBA1, LRRK2, PARK7, PINK1, PRKN, SNCA, VPS35

Column: awae188.nxml-Table_3-Gene
Genes (20): APP, ATP13A2, C19orf12, GCH1, GNAL, GRN, KMT2B, MAPT, PDE8B, PDGFB, PDGFRB, PLA2G6, PSEN1, PSEN2, RAB39B, SGCE, SLC20A2, SYNJ1, THAP1, TOR1A
